Paper: PMC9134961
Source: Rummagene, which extracts columns of genes from supplementary tables. Genes are given as human symbols even where the study used another organism, and not in the table's order.

Column: aging-14-204055-s002.xlsx-Supplementary_Table2-Unnamed_4
Caption: the TCMSP and converted into symbols of corresponding genes by using the UniProt database (**Supplementary Table 2**)
Genes (238): DPP4, NOS3, ABCG2, HMOX1, EIF6, CHRM5, CHEK1, F7, PGR, IL6, CD40LG, SPP1, HSD3B2, F10, PRKCB, ADIPOQ, STAT1, PARP1, RUNX2, SIRT1, AKR1C3, CYP1A2, LDLR, AR, ACACA, ABCC1, MYC, ABAT, POR, FOS, CAT, CASP3, TOP1, MMP3, PIM1, CHUK, ELK1, DRD1, RASA1, BAX, AHSA1, FASN, ADRB1, MMP1, CDK1, SLPI, MAPK14, OPRD1, DUOX2, ACP3, PLAT, CAV1, CHRM1, VCAM1, ADRA2A, HSPB1, CALM3, BCL2L1, PTGER3, OLR1, ADRA1D, CDK4, CRP, CHRM4, HTR2A, NFKBIA, EGF, SOAT2, GABRA3, CXCL8, CA2, SOAT1, ICAM1, AKR1B1, CTSD, MPO, ALOX5, AHR, PPARG, CXCL10, SULT1E1, TNF, CCNA2, PPARD, PRKCA, CCND1, CDKN2A, AKR1C1, PON1, XDH, CTRB1, HSPA5, GABRA5, SREBF1, EGFR, GABRA2, RUNX1T1, CYP3A4, THBD, RB1, CASP9, SLC6A3, NOS2, E2F1, NCOA2, MAOB, RXRG, NR1I2, CASP8, IL10, SCN5A, MAPK3, PTEN, ATP5F1B, HSD3B1, SLC2A4, PLB1, PPP3CA, IL1B, PLAU, ADRB2, PTPN1, APOB, PPARA, CCL2, NR1I3, BIRC5, RASSF1, F3, ODC1, CHEK2, GSR, FOSL2, ESR2, ADH1B, CHRNA7, HAS2, CXCL2, MMP2, AKT1, ACHE, GSTP1, SELE, SLC6A2, SERPINE1, MAPK10, IGF2, HERC5, ADH1C, MMP9, IL2, NKX3-1, CHRM3, BACE1, TGFB1, IFNG, OPRM1, GSTM1, PIK3CG, GABRA1, MGAM, KCNMA1, DCAF5, E2F2, PRKACA, GOT1, VEGFA, CACNA1S, IRF1, GRIA2, PYGM, PTGS1, MAOA, COL1A1, ERBB2, NR3C2, ESR1, RELA, STAT3, ADRA1A, TOP2A, NQO1, MTTP, HSF1, BCL2, PKIA, CLDN4, IL4, RXRB, CYP1A1, PTGS2, CYP19A1, GABRA6, IL1A, NCOA1, BAD, CCNB1, CYP1B1, CDK2, HK2, PSMD3, CDKN1A, MAP2, TP53, IKBKB, GSTM2, PCOLCE, NPEPPS, KDR, SLC6A4, LTA4H, CHRM2, MAPK1, GSK3B, CES1, GJA1, RXRA, JUN, MAPK8, INSR, DIO1, RAF1, UGT1A1, HMGCR, KCNH2, ADRA1B, NFE2L2, ERBB3, PRSS1, NCF1, MT-ND6, CHRNA2, IGFBP3, CXCL11, SOD1, PDE3A, HIF1A, HTR3A
